Gene lists read by software from the paper's tables and supplementary files (Rummagene). Names were converted to human gene symbols, whatever the organism studied; row order is not kept.

Genes (1613): AAK1 AARS1 ABAT ABCA6 ABCA8 ABCA9 ABCB11 ABCC5 ABCC9 ABHD2 ABI1 ABL1 ABLIM3 ABR ABTB2 ACAA2 ACAD8 ACADSB ACO1 ACOX3 ACP6 ACSL3 ACSS3 ACVR1 ACVR1B ACVR1C ACYP2 ADAM18 ADCY1 ADD3 ADGRA2 ADGRA3 ADGRD1 ADGRE2 ADH1B ADH4 ADH5 ADH6 ADNP2 AEBP2 AFAP1 AFF1 AFF3 AFG1L AGK AGPAT5 AGTPBP1 AHCTF1 AHCYL2 AIG1 AK3 AKAP13 AKAP9 AKR1C4 AKT2 ALDH1L1 ALDH2 ALDH8A1 ALKBH1 AMACR AMFR AMOTL1 AMY2B AMZ2 ANKFY1 ANKH ANKRD10 ANKRD13C ANKRD18A ANKRD20A1 ANKRD27 ANKRD28 ANKRD44 ANKRD6 ANKS1A ANP32B ANP32E ANTXR2 ANXA10 AP2A2 AP3S2 AP4S1 APAF1 APBA1 APBB2 APC2 APLP2 APOBEC3A APOC2 APOL2 AQP9 ARFGAP2 ARFGEF2 ARG2 ARGLU1 ARHGAP21 ARHGAP26 ARHGAP29 ARHGAP6 ARHGEF10 ARHGEF11 ARHGEF9 ARID1B ARID3A ARIH1 ARL1 ARL3 ARL6IP6 ARMC7 ARMCX3 ARSB ASB9 ASPH ATE1 ATF1 ATF7 ATF7IP ATG5 ATG7 ATMIN ATP11A ATP11B ATP2A2 ATP2B1 ATP2B2 ATP5MC1 ATP6V0A2 ATP6V0C ATP6V0D1 ATP6V0E1 ATP6V1G1 ATP8B1 ATP9A ATR ATRN ATXN10 ATXN2 ATXN7 AUH AUTS2 B3GALT6 B3GLCT BABAM2 BACE2 BAG1 BAIAP2L1 BANP BAZ2A BBS9 BCKDHB BCKDK BCL2L13 BCL6 BCOR BDP1 BGN BIVM BLNK BLOC1S5 BLTP1 BMAL1 BMP2K BNC2 BNIP3 BNIP3L BPGM BPTF BRAP BRD1 BRPF3 BST1 C1S C6 C9 CA1 CA8 CAB39L CACNA1C CACNA1D CADM2 CALD1 CAMSAP1 CAMTA1 CAND1 CANX CAP2 CAPN5 CAPRIN1 CARD10 CARD14 CASC3 CASK CASP6 CASP8 CAST CAT CAV1 CAVIN3 CBFA2T2 CBL CBX7 CC2D2A CCDC117 CCDC126 CCDC149 CCDC18 CCDC183 CCDC3 CCDC33 CCDC50 CCDC69 CCDC7 CCDC92 CCDC93 CCNB1IP1 CCNDBP1 CCNY CCR9 CD109 CD38 CD48 CD59 CD9 CDC123 CDC42 CDC50A CDH1 CDH10 CDH11 CDK10 CDK5RAP1 CEMIP2 CEP112 CEP43 CEP44 CERS3 CFAP263 CFAP97 CFD CHAF1A CHCHD3 CHD1 CHD2 CHD4 CHD9 CHFR CHIT1 CHKB CHMP4A CHMP7 CHST10 CHST12 CKAP2L CKAP4 CLCC1 CLDN14 CLIP1 CLK4 CLMN CLN8 CLRN1 CLSTN3 CLYBL CMKLR2 CNNM2 CNPY3 CNR1 CNTLN CNTNAP2 COBL COBLL1 COG3 COL14A1 COL21A1 COL2A1 COL4A5 COL6A2 COL6A6 COLEC10 COLEC11 COMMD10 COPG2 CORO2B COX16 COX4I1 COX6A2 COX7A2L CPB2 CPE CPEB3 CPM CPNE3 CPNE8 CPQ CPSF1 CPSF2 CPXM2 CRY1 CSGALNACT1 CSK CSMD2 CSNK1G3 CTDP1 CTDSPL2 CTNNA1 CTNS CTSB CTSH CTSK CTSS CTTNBP2 CUL1 CUL5 CUX2 CYB5D2 CYB5R3 CYP27A1 CYP2C8 CYP4F2 CYP4V2 CYTH1 DAB1 DAB2 DBH DCDC2 DDC DDHD1 DDR2 DDX10 DDX17 DDX27 DDX47 DDX59 DEFB106A DENND10 DENND11 DENND1B DENND2B DENND3 DENND5A DENND5B DENND6A DET1 DGUOK DHODH DHRS12 DHRS4L2 DHX16 DHX29 DHX9 DIAPH1 DICER1 DIP2C DIPK1A DISC1 DISP1 DIXDC1 DLC1 DLG1 DMTN DNAH6 DNAJC1 DNAJC2 DNAJC21 DNAJC25 DNAJC3 DNM2 DNMBP DNMT3L DNPEP DOCK1 DOCK4 DOCK5 DOCK9 DPH6 DPP10 DPYD DSE DST DTD1 DTNBP1 DTYMK DUOX2 DUS1L DUSP22 DYNC1H1 DYNC2I2 DYNLRB1 DYNLT2 DYRK1A EARS2 EBAG9 EBF1 EBNA1BP2 ECHDC2 ECI1 EDC3 EEA1 EEF2 EEF2K EEIG2 EGFL6 EGFR EGLN2 EHD1 EHMT1 EIF2S1 EIF3K EIF4A1 EIF4G1 EIF4G3 EIF5A ELMO1 ELOVL2 ELP3 EML1 ENAH ENPP1 ENPP3 ENSA EP300 EP400 EPB41L4A EPB41L4B EPHB1 EPN1 EPRS1 EPS15 ERC1 ERCC3 ERG ERGIC1 ERICH1 ERO1B ERP27 ESD ESF1 ETS2 ETV6 EVC2 EWSR1 EXOC6B EXOSC10 EXT1 EXT2 EZH2 F10 F11R F2 F5 FADS2 FAF1 FAHD1 FAM110B FAM114A1 FAM117A FAM120A FAM151A FAM168A FAM168B FAM169A FAM20A FAM20B FAM89A FANCI FARP1 FARS2 FAT4 FBH1 FBLN7 FBXL16 FBXL4 FBXO15 FBXO22 FBXO25 FBXO3 FBXO42 FBXO6 FBXO9 FBXW2 FBXW7 FCER1A FCN3 FDX1 FGF1 FGFR1OP2 FGFR2 FGL1 FHDC1 FHIT FILIP1L FKBP15 FKBP7 FKBP9 FLAD1 FLVCR2 FN1 FN3KRP FNBP1 FNBP4 FNDC3B FOCAD FOXO3 FOXP1 FOXP2 FRMD4A FRMD4B FRY FTCD FUCA2 FUS FUT5 FYCO1 FZR1 GABPB1 GABRB3 GALC GALM GALNT11 GALNT18 GANAB GANC GARNL3 GARRE1 GATAD2A GBE1 GBP2 GCH1 GCSH GDAP2 GEMIN6 GFOD2 GGA2 GHR GIGYF2 GIPC2 GK5 GLE1 GLG1 GLI2 GLIS3 GLS GLT1D1 GLT8D1 GMEB1 GNA12 GNAI2 GNAS GNB1 GNB4 GNG12 GNS GOLGA7 GOLIM4 GOLPH3 GON4L GOSR1 GOT2 GPBP1 GPHN GPLD1 GPR180 GRB2 GREB1 GRIK1 GRK4 GRM7 GSDME GSPT1 GSTCD GTF2A1 GTF2IRD1 GULP1 GYG2 H4C11 H4C12 H4C13 H4C5 H4C8 HAGH HDAC8 HDHD5 HDLBP HEATR5B HECTD1 HECTD2 HEG1 HELLS HELZ HERC1 HERC2 HERC3 HERC4 HEXIM2 HGF HGSNAT HINT1 HIVEP2 HLA-F HLF HMGA2 HMGB1 HMGCR HMOX2 HNF4G HNRNPA1 HNRNPH1 HNRNPL HNRNPM HNRNPUL1 HOMER1 HOOK3 HOPX HS2ST1 HS3ST2 HS3ST3B1 HSD17B11 HSDL2 HSP90B1 HTR7 HUWE1 HYCC1 HYDIN ICA1L ICE2 IDI1 IFI16 IFI6 IFITM1 IFITM2 IFT38 IFT74 IFT80 IGSF3 IKBKB IKBKE IKZF4 IKZF5 IL17RC IL17RD IL1RAP IL1RAPL2 IL4 IL7 IMMP2L IMPACT ING1 INO80 INPP1 INPP4B INPP5F INSR INTS4 INVS IPO5 IQCB1 IQCK IQGAP2 IQSEC1 IREB2 ITCH ITFG1 ITGB1BP1 ITIH2 ITPR2 ITPRID2 ITSN1 ITSN2 JAK1 JPH1 KATNAL1 KATNB1 KATNIP KBTBD11 KBTBD2 KCMF1 KCNAB1 KCNC2 KCNH7 KCNJ8 KCNK1 KCNMB4 KCNQ4 KCTD15 KDSR KIDINS220 KIF13A KIF13B KIF14 KIF5B KIFC3 KLHDC4 KLHL13 KLHL23 KLHL27 KLHL5 KLHL9 KLKB1 KMT2C KNTC1 KRT6B KYNU LAMA4 LAMC3 LANCL2 LAPTM4A LAPTM4B LARGE2 LARP7 LCK LCN12 LCP2 LETM1 LHFPL2 LHFPL3 LHFPL6 LIN52 LIN7A LIPA LIPC LITAF LMBR1 LMCD1 LMF1 LMNB1 LMO7 LNX1 LONP2 LPCAT2 LPCAT3 LRBA LRCH3 LRP12 LRP6 LRP8 LRPPRC LRRC28 LRRC58 LRRFIP2 LSS LTBP1 LUZP1 LYPLA1 LYPLAL1 LYRM7 MACF1 MACROD1 MAD1L1 MAGED2 MAGI1 MAGI2 MAGOH MALT1 MAMDC2 MAMLD1 MAN1A1 MAN1B1 MAN2A1 MAN2B2 MAP2K1 MAP2K2 MAP3K9 MAP4K4 MAPK9 MAPKAP1 MAPRE2 MARK3 MARVELD2 MASP2 MAST4 MAT1A MAT2B MBD2 MBP MCM10 MCM3 MCPH1 MCUB MED16 MED22 MERTK MEST MET METTL15 METTL2B MFN2 MGAT4A MIA2 MIB1 MID2 MIGA1 MIP MKLN1 MLLT10 MLN MMAA MMEL1 MMP16 MOB1A MOGAT2 MPDZ MPHOSPH6 MPHOSPH9 MPP7 MRPL17 MRPL19 MRPL23 MRPL33 MRPS35 MSH3 MSI2 MSRA MSRB2 MSRB3 MTDH MTERF4 MTFR1 MTG1 MTHFSD MTMR12 MTR MTRR MTSS1 MTTP MUC15 MVB12A MYH11 MYO5C MYO7A MYO9A MYOM3 MYRIP NACA NADK NBEA NCALD NCAPD2 NCK1 NCOR1 NDE1 NDFIP2 NDST1 NDUFA10 NDUFA9 NEBL NEDD4L NEK1 NEK4 NEK6 NEO1 NF1 NFAT5 NFATC3 NFIB NFIC NFRKB NFX1 NFYC NHERF2 NID2 NINJ2 NIPA1 NIPBL NLN NME7 NMT2 NNMT NNT NOD1 NOL4 NOL7 NOTCH1 NOTCH2 NOVA1 NOX5 NPC1 NPEPL1 NPHP3 NPLOC4 NQO2 NR1D2 NR2C1 NR3C1 NR3C2 NRIP1 NRIP3 NRP2 NSD1 NSD3 NSL1 NSMCE4A NSUN3 NTAN1 NTRK2 NTRK3 NUDT15 NUDT6 NUFIP1 NUFIP2 NUP88 NUP98 NXN OCA2 OCLN ODF2 ODF2L OGFOD1 OLA1 OLFM1 OMA1 OPA3 ORC5 OSBPL10 OSBPL2 OSBPL8 OSGIN1 OSTF1 OSTM1 OVOL2 P4HB PABPN1 PACRG PAG1 PAK1 PAK4 PALLD PALM2AKAP2 PANX1 PAOX PAPOLA PAPPA2 PAQR3 PARL PARP14 PARP16 PARP8 PARVA PC PCDH9 PCDHGA10 PCDHGA2 PCDHGA3 PCDHGB3 PCGF5 PCM1 PCNT PCSK6 PCYT2 PDCD11 PDCD6IP PDE1C PDE3A PDE3B PDE4A PDE4B PDE4D PDE7B PDE8A PDGFC PDGFD PDHA1 PDIA4 PDPK1 PDS5A PDSS2 PECR PELI1 PEX12 PEX14 PEX26 PEX7 PFKM PGAP1 PGLS PGLYRP2 PGPEP1 PGRMC2 PHACTR2 PHACTR4 PHB1 PHC3 PHF11 PHF14 PHF20 PHKB PHRF1 PHTF1 PICALM PIGL PIGV PIK3C2A PIK3R1 PIK3R3 PIK3R4 PIK3R5 PIP5K1B PIP5K1C PITPNC1 PKNOX2 PLA2R1 PLAAT1 PLAAT2 PLCB1 PLCL1 PLD1 PLD3 PLEK PLEK2 PLEKHG2 PLEKHG4B PLEKHH2 PLOD2 PLPBP PLSCR4 PLXDC2 PLXNA4 PLXNC1 PM20D2 PNPLA4 PNPLA6 PNPLA8 PNPO POGLUT1 POLD3 POLH POLM POLR1B POLR1E POLR2H POLR2I POLR3B POSTN PPARA PPARG PPFIA1 PPFIBP2 PPM1D PPM1F PPM1L PPME1 PPP1CB PPP1R14B PPP1R14D PPP1R16A PPP1R37 PPP1R7 PPP1R8 PPP2CA PPP2R1A PPP2R3A PPP2R5C PPP2R5E PPP3R1 PRDM2 PRICKLE2 PRKAB2 PRKAG2 PRKCA PRKCI PRKN PRLR PRMT2 PRORP PROZ PRPF40A PRPF6 PRPS2 PRPSAP1 PRPSAP2 PRR14 PRR16 PRSS3 PSCA PSD4 PSEN1 PSEN2 PSMD12 PSPC1 PSTPIP2 PTAR1 PTCD2 PTCD3 PTCH1 PTEN PTK2 PTN PTPN13 PTPN3 PTPN9 PTPRD PTPRE PTPRG PTPRH PTPRM PTPRN2 PUM1 PUS10 PUS3 PXDN PXMP4 PYGL PYHIN1 QSOX1 RAB17 RAB18 RAB21 RAB27B RAB2A RAB33B RAB3C RAB3GAP1 RABEP1 RABGAP1L RABIF RAD50 RAD51C RAE1 RAF1 RALY RALYL RANBP10 RANBP17 RANBP3 RANGRF RAP1A RAP1GDS1 RAPGEF2 RAPGEF4 RARB RASA2 RASA3 RASEF RASSF2 RBCK1 RBFOX2 RBM19 RBM20 RBM33 RBM47 RBM6 RBMS1 RBMS3 RBP1 RBP7 RBPMS RC3H2 RCOR3 REEP3 RELN REPS2 RETREG1 RFC1 RFLNB RGL1 RGN RGS5 RIN3 RIPOR2 RMDN2 RNASET2 RNF114 RNF115 RNF138 RNF144A RNF145 RNF149 RNF157 RNF180 RNF220 RNPEPL1 ROBO1 RPA2 RPH3AL RPIA RPL13 RPL18 RPL27A RPL5 RPL7 RPLP1 RPP40 RPUSD4 RREB1 RRM2B RRP12 RSRC2 RTEL1 RUBCN RUNX1T1 RYBP SACK1B SAMD12 SAMSN1 SAP30BP SASH1 SASS6 SATB1 SBNO1 SCAMP2 SCAND1 SCARB1 SCARB2 SCD SCFD1 SCYL2 SDC2 SDF4 SDHAF3 SDHB SDK1 SEC14L2 SEC14L5 SEC61A2 SEC61B SEC63 SEPTIN5 SETD2 SETD3 SF3A3 SFI1 SFXN5 SGK3 SGSH SGSM3 SGTB SH3BP4 SH3BP5 SH3KBP1 SH3PXD2A SH3PXD2B SH3RF1 SHMT1 SIL1 SIRAL2 SIRT3 SKAP2 SKI SLAIN1 SLAIN2 SLC12A7 SLC13A4 SLC16A3 SLC1A1 SLC22A15 SLC22A16 SLC22A23 SLC22A3 SLC25A16 SLC25A17 SLC25A21 SLC25A24 SLC25A25 SLC25A29 SLC25A45 SLC25A46 SLC27A4 SLC27A5 SLC29A3 SLC2A13 SLC30A7 SLC30A9 SLC35A3 SLC35C1 SLC35D2 SLC35E1 SLC35F5 SLC37A3 SLC38A10 SLC44A1 SLC60A2 SLC67A1 SLC7A1 SLC7A2 SLC7A8 SLC8A1 SLCO4C1 SMAD1 SMAD2 SMARCA4 SMARCAL1 SMURF1 SMURF2 SMYD3 SNAP23 SNAPC1 SND1 SNF8 SNRPB2 SNRPN SNTB1 SNTB2 SNUPN SNURF SNX1 SNX24 SNX25 SNX27 SNX3 SORBS2 SOX6 SP100 SP4 SPAG16 SPAG9 SPATA6 SPATS2 SPCS2 SPG7 SPIRE1 SPP2 SPRED2 SPRR1A SPTBN1 SQOR SQSTM1 SRD5A2 SREK1IP1 SRPK1 SRPK2 SRR SRSF3 SRSF4 SRSF7 SS18L1 SS18L2 SSR1 ST3GAL3 ST6GAL2 ST7L STAB2 STAMBPL1 STEAP1 STIM2 STK24 STOM STOX2 STRBP STRN3 STT3A STT3B STX16 STX8 STXBP3 STXBP6 SULF2 SUMO3 SURF1 SURF4 SURF6 SVIL SYNE2 SYNJ1 SYNJ2BP SYT1 SYT17 SYT9 SYTL2 SZT2 TACC1 TACC2 TAF1B TAOK1 TAPT1 TARS3 TATDN2 TATDN3 TAX1BP1 TBC1D1 TBC1D22A TBC1D31 TBC1D4 TBC1D9B TBCA TBCB TBL2 TCAF1 TCEA3 TCERG1L TCF12 TCF25 TCF3 TCF4 TCN2 TCP10L TCTN3 TDRD7 TEK TENM2 TERT TET3 TF TFCP2 TFDP1 TFDP2 TFEB TGFA TGS1 THADA THEM4 THOC5 THRB THSD7A THTPA THUMPD2 TIMM9 TIPARP TIPIN TIPRL TLK1 TLN1 TM2D1 TM4SF4 TM7SF3 TM9SF4 TMED4 TMED7 TMEM11 TMEM129 TMEM132D TMEM135 TMEM178A TMEM181 TMEM45A TMEM62 TMEM64 TMEM74 TMEM94 TMEM98 TMPRSS2 TMTC1 TMTC4 TNFRSF10D TNFRSF11B TNFRSF14 TNRC6A TNRC6B TOX3 TPCN1 TPK1 TPMT TPRG1 TRAFD1 TRAPPC10 TRHDE TRIM13 TRIM2 TRIM24 TRIM26 TRIM32 TRIM37 TRIM5 TRIM62 TRIM9 TRIO TRIP11 TRIP4 TRPA1 TRPC1 TRPM8 TRRAP TSEN2 TSNAXIP1 TSPAN8 TTC12 TTC38 TTC39A TTC39C TTC7A TTI1 TTLL11 TUBB3 TUBGCP2 TXNL1 TXNRD1 TYK2 TYW3 U2AF1 U2SURP UACA UBAP2L UBE2B UBE2C UBE2D1 UBE2E2 UBE2G2 UBE2J1 UBE2J2 UBE2R2 UBE4B UBXN10 UBXN2B UFSP2 UGCG UGT8 UIMC1 ULK1 ULK4 UNC45A UNKL USP16 USP24 USP28 USP30 USP32 USP37 USP44 USP53 USP7 USPL1 VAPB VAV2 VCAM1 VCL VDAC1 VEZT VGLL4 VMP1 VPS13B VPS13C VPS13D VPS33B VPS37B VPS52 VPS53 VPS8 VRK3 VSNL1 VWA5A WBP2 WBP4 WDFY2 WDR20 WDR33 WDR48 WDR59 WDR5B WDR74 WDR93 WDSUB1 WEE1 WHR1 WIPF1 WIPI2 WNK1 WNK3 WWC1 WWC2 XAF1 XIAP XK XRCC6 XRN1 XYLT1 YAP1 YARS2 YBX1 YTHDC2 ZBTB44 ZBTB7A ZC2HC1A ZC3H13 ZC3H18 ZC3H6 ZC3HAV1 ZC3HC1 ZCCHC3 ZDHHC11 ZDHHC15 ZDHHC16 ZDHHC2 ZDHHC20 ZDHHC21 ZFAND1 ZGPAT ZMIZ1 ZMYM6 ZNF106 ZNF117 ZNF12 ZNF133 ZNF141 ZNF146 ZNF236 ZNF280C ZNF283 ZNF311 ZNF317 ZNF320 ZNF333 ZNF346 ZNF385B ZNF438 ZNF444 ZNF451 ZNF468 ZNF493 ZNF547 ZNF606 ZNF626 ZNF664 ZNF667 ZNF675 ZNF708 ZNF765 ZNF780B ZNF785 ZNF846 ZNF862 ZNRF2 ZSCAN22 ZSCAN29 ZSWIM1 ZZEF1
Column: 1759-8753-2-13-S1.XLS-Liver-Gene_Symbol

Genes (2073): A2M AACS AAK1 AARS1 ABCA3 ABCB1 ABCB10 ABCC1 ABCC2 ABCC4 ABCC5 ABCD2 ABCD3 ABHD2 ABI1 ABI2 ABI3BP ABL2 ABLIM2 ABRAXAS2 ABTB3 ACAD10 ACAD8 ACADSB ACO1 ACOT11 ACOT7 ACP6 ACSL3 ACSL5 ACSM3 ACSS3 ACVR1B ACVR1C ADAD1 ADAM10 ADAM9 ADAMTS17 ADAMTS5 ADAMTSL3 ADAR ADARB2 ADCK1 ADCY1 ADD3 ADGRB3 ADGRG6 ADH1B ADH5 ADH6 ADIPOR2 ADK ADNP2 ADSS1 ADSS2 AFF1 AFF4 AFG1L AFG2A AFG2B AFTPH AGK AGPAT3 AGPAT5 AGR2 AGTPBP1 AHCTF1 AHCYL2 AJAP1 AKAP13 AKAP7 AKR1B1 AKT1 AKT2 AKT3 ALCAM ALDH1A2 ALDH1L1 ALDOA ALG6 ALKBH5 ALPK1 ALPK2 AMDHD2 AMFR AMOTL1 AMZ2 ANGPT2 ANK2 ANKFY1 ANKRD10 ANKRD13C ANKRD17 ANKRD18A ANKRD20A1 ANKRD27 ANKRD28 ANKRD29 ANKRD46 ANKRD6 ANKRD60 ANKRD7 ANKS1A ANKS6 ANO10 ANP32B ANP32E AP2A2 AP3B1 AP3S2 AP4E1 AP4S1 APBB2 APLP2 APOL2 APPBP2 AQR AR ARFGEF2 ARFIP1 ARG2 ARGLU1 ARHGAP21 ARHGAP24 ARHGAP26 ARHGAP29 ARHGAP6 ARHGEF10 ARHGEF11 ARHGEF18 ARHGEF4 ARHGEF9 ARID1B ARIH1 ARL1 ARL15 ARL3 ARL6IP1 ARMC7 ARMC9 ARNT2 ARRB2 ARSB ARSJ ASB17 ASB5 ASB9 ASPA ASPH ATAD2 ATE1 ATF1 ATF2 ATF6 ATF7 ATF7IP ATG5 ATG7 ATMIN ATP10A ATP11A ATP11B ATP13A3 ATP2A2 ATP2B1 ATP2C2 ATP5PD ATP6V1D ATP6V1G1 ATP8A1 ATP8B1 ATP8B4 ATRN ATRNL1 ATXN1 ATXN10 ATXN7 AUH B3GALT6 B3GLCT B3GNT5 BABAM2 BACH1 BAG1 BAIAP2L2 BANP BAZ1A BBS9 BCAM BCAT1 BCKDHB BCKDK BCL2 BCL2L1 BCL2L13 BCL6 BCO2 BDP1 BGN BICRAL BIRC2 BIRC6 BIVM BLMH BLNK BLOC1S5 BLTP1 BMP2K BMP6 BMP7 BMPR1B BNC2 BNIP3L BPGM BRAP BRD10 BRMS1L BRPF3 BST1 BTRC BZW1 BZW2 C1S C2CD3 C5AR1 CA10 CAB39 CAB39L CABIN1 CADPS2 CALCOCO2 CALD1 CAMSAP1 CAND1 CANX CAP2 CAPN5 CAPRIN1 CAPS CARD10 CARD8 CARMIL1 CASP6 CAST CAT CATSPERT CBFA2T2 CBL CBX5 CCAR1 CCBE1 CCDC126 CCDC3 CCDC34 CCDC50 CCDC6 CCNB1IP1 CCNDBP1 CCNY CCT2 CD2AP CD47 CD58 CD59 CDC123 CDC42 CDC50A CDCP1 CDH1 CDH10 CDH11 CDH16 CDH2 CDK10 CDK5RAP1 CDRT4 CEL CELSR1 CEMIP2 CEP152 CEP170 CEP290 CEP43 CEP44 CEP78 CERS6 CERT1 CFAP263 CFAP97 CFDP1 CFLAR CHCHD3 CHD2 CHD4 CHD7 CHD9 CHFR CHI3L2 CHIC1 CHKA CHKB CHMP4A CHMP5 CHN2 CHPT1 CHST10 CHST12 CHSY1 CIB2 CISD1 CKAP2L CKAP4 CKMT2 CLCC1 CLCN5 CLCN7 CLDN11 CLDN16 CLEC16A CLEC7A CLIC4 CLIC5 CLIP1 CLMN CLN8 CLSTN1 CLSTN2 CLYBL CMTM4 CNOT6 CNR1 CNTN4 CNTN5 COBL COBLL1 COG3 COG5 COG6 COL18A1 COL27A1 COL4A3 COLEC11 COMMD10 COP1 COPG2 COQ8A COX4I1 CPAMD8 CPD CPE CPM CPN1 CPNE3 CPNE4 CPNE8 CPSF1 CPSF2 CPSF6 CPT1B CREB5 CREBL2 CRELD1 CRK CRLF1 CRTC3 CRYL1 CRYZL1 CSGALNACT1 CSK CSNK1A1 CSNK1G1 CSPP1 CSTF3 CTDSP2 CTDSPL CTDSPL2 CTNNA1 CTRL CTSB CTSS CUBN CUL1 CUL5 CUX1 CYB5B CYB5D2 CYB5R3 CYP2C8 CYP4F12 CYP4V2 CYRIB CYYR1 DAB1 DAB2 DACH1 DBN1 DBNDD2 DCDC1 DCLK1 DCLRE1C DCTN1 DCTN4 DDHD1 DDR2 DDX1 DDX17 DDX27 DDX52 DDX59 DDX60 DEAF1 DECR1 DEFB1 DENND11 DENND1A DENND2B DENND3 DENND4C DENND5B DEPDC1B DGCR8 DGKB DGKH DGUOK DHODH DHRS12 DHRS3 DHRS4L2 DHRS7 DHX16 DHX29 DHX9 DICER1 DIPK1A DIS3L DISP1 DKC1 DKK2 DLC1 DLG1 DLGAP1 DMD DMGDH DMTN DNAAF11 DNAAF4 DNAH10 DNAH5 DNAI4 DNAJB9 DNAJC12 DNAJC13 DNAJC21 DNAJC25 DNAJC27 DNAJC3 DNAJC5 DNASE1 DNER DNPEP DNTTIP1 DOC2B DOCK1 DOCK6 DOCK8 DPF3 DPP6 DPP8 DPY19L3 DPY30 DPYD DRC11 DSCAML1 DSEL DST DTNBP1 DTX4 DTYMK DUSP15 DUSP16 DUSP6 DXO DYM DYNC1H1 DYNLT2 DYRK1A EARS2 EBAG9 EBNA1BP2 ECHDC2 ECI1 ECT2 EDIL3 EEA1 EEF1E1 EEIG2 EFCAB6 EFNA5 EFNB2 EFR3A EGFR EHBP1 EHD4 EHMT1 EIF1B EIF2S1 EIF3K EIF3M EIF4A1 EIF4E2 EIF4G1 EIF5A EIF5A2 ELAVL1 ELF2 ELP1 EMC2 EML1 ENAH ENOPH1 ENPP1 ENPP3 ENSA EP300 EP400 EPB41L1 EPB41L4A EPC1 EPHA3 EPHA7 EPS15 EPS15L1 EPS8 EPS8L2 EPSTI1 ERBB3 ERBB4 ERBIN ERC1 ERGIC1 ERICH1 ERLIN1 ERO1B ERP27 ESD ESR1 ETNPPL ETS2 ETV6 EVC2 EXOC6 EXOC6B EXT2 EXTL2 EYA4 F11R F5 FADS1 FAHD1 FAM114A1 FAM114A2 FAM120A FAM135A FAM161A FAM169A FAM184A FAM20A FAM20B FAM3C FAM89A FANCC FANK1 FARP1 FARS2 FARSB FBH1 FBXL16 FBXL4 FBXO15 FBXO22 FBXO25 FBXO28 FBXO3 FBXO34 FBXO38 FBXO42 FBXO7 FBXO9 FBXW11 FBXW2 FBXW7 FCHSD2 FDX1 FGD4 FGF1 FGFR1OP2 FGFR2 FGGY FHAD1 FHIP1B FHIT FHOD3 FKBP15 FKTN FLAD1 FLCN FLRT2 FLVCR2 FLYWCH1 FMN2 FMNL2 FNBP4 FNDC1 FNDC3B FNIP1 FNIP2 FNTB FOCAD FOXJ3 FOXO3 FOXP2 FRAS1 FRK FRMD4A FRMD4B FRS2 FRY FRYL FSTL3 FTCD FUS FYCO1 FYTTD1 FZD1 FZR1 GABPB1 GABRB2 GABRB3 GALC GALM GALNS GALNT11 GALNT7 GALR1 GANAB GANC GAPVD1 GART GBA3 GBE1 GCH1 GCLC GCNA GCNT2 GDAP2 GEMIN6 GFM1 GFPT2 GGA2 GHR GINS1 GIPC2 GKAP1 GLB1L2 GLCE GLDC GLE1 GLG1 GLIS2 GLOD4 GLRB GLRX3 GLS GLT8D1 GLUD1 GMEB1 GMEB2 GMPR GNA12 GNAI2 GNAQ GNAS GNB1 GNB4 GNB5 GNE GNG12 GNL3L GNS GOLGA3 GOLGA4 GOLGA7 GOLGB1 GOLM2 GOLPH3 GOSR1 GOT2 GPAM GPBP1L1 GPD1L GPHN GPM6A GPM6B GPR107 GPR146 GPR155 GPR157 GPR176 GPR63 GRAMD1C GRB14 GRB2 GREB1 GRHL1 GRIA3 GRIN2D GRK4 GRM8 GRTP1 GSE1 GSPT1 GSTA4 GSTCD GSTO2 GTF2A1 GTF2A1L GTF2B GTF2H3 GTF3C1 GULP1 H2AC6 H4C11 H4C12 H4C13 H4C5 H4C8 HACD2 HACL1 HADHB HAGH HDAC2 HDAC4 HDAC8 HDDC3 HDHD5 HDLBP HEATR5A HEATR5B HECTD2 HECW2 HEG1 HELZ HERC4 HEXD HHAT HIBADH HINT1 HINT3 HIP1R HIPK1 HIPK4 HIVEP2 HK1 HLA-DPA1 HLTF HMG20A HMGA2 HMGB1 HNF4G HNRNPA1 HNRNPH1 HNRNPL HNRNPR HOMER1 HOOK2 HOOK3 HPGD HPS1 HPS3 HS2ST1 HS6ST2 HS6ST3 HSD17B11 HSDL1 HSDL2 HUWE1 HYCC1 IBTK ICA1L ICE2 IDI1 IFI6 IFT172 IFT38 IFT80 IGFBP7 IGSF3 IKZF4 IKZF5 IL17RC IL1RAP IL6ST IMMP2L IMPACT INO80D INPP1 INPP5A INPPL1 INSR INTS4 INTS7 INVS IPO11 IPO5 IPO8 IQCB1 IQCH IQCK IQGAP2 IQSEC1 IQSEC3 IREB2 ITCH ITFG1 ITGAV ITGB3BP ITGB8 ITIH2 ITIH5 ITK ITPKB ITPR2 ITPR3 ITPRID2 ITSN1 JAK1 JCAD KANK1 KATNAL2 KATNB1 KATNIP KCMF1 KCNAB2 KCNB1 KCND3 KCNE3 KCNIP4 KCNJ16 KCNJ8 KCNK1 KCNMA1 KCNMB4 KCNN2 KCNT2 KCTD1 KCTD15 KDELR3 KDSR KHDRBS3 KIAA0232 KIAA0319L KIAA0586 KIAA1217 KIDINS220 KIF13A KIF16B KIF1B KIF5B KIFAP3 KIFC3 KIN KIRREL1 KLHDC1 KLHL15 KLHL23 KLHL27 KLHL29 KLHL5 KLHL9 KNTC1 KPNA1 KPNA3 KRABD2 KSR1 KYNU LACTB2 LAMB1 LAMC3 LAMP1 LANCL2 LAPTM4A LAPTM4B LARP1 LARS1 LARS2 LATS2 LCA5 LCK LCN12 LCP2 LEF1 LEPR LETM1 LHFPL3 LIN52 LIN7A LIPA LITAF LMBR1 LMCD1 LMF1 LMNB1 LNX1 LONP1 LONP2 LONRF2 LPCAT2 LPIN1 LPXN LRBA LRCH1 LRCH3 LRGUK LRP12 LRP2 LRP5 LRP6 LRPAP1 LRPPRC LRRC2 LRRC27 LRRC58 LRRC8B LRRC8C LRRC8D LRRFIP2 LRRIQ3 LSS LTBP1 LTBP2 LUC7L2 LUZP1 LYPLAL1 LYRM7 MAD2L2 MAGED2 MAGI1 MAGI3 MAGOH MAN1A1 MAN2A1 MAN2B2 MANEA MAOB MAP1LC3A MAP2 MAP2K2 MAP2K6 MAP3K2 MAP3K4 MAP3K9 MAP4K3 MAP4K5 MAP7 MAPK1 MAPK10 MAPK14 MAPK9 MAPKAP1 MAPRE2 MARK1 MARVELD2 MAST3 MAST4 MASTL MAX MBD2 MBNL1 MBNL2 MBOAT2 MBP MCC MCCC1 MCM3 MCM3AP MCPH1 MCUB MDN1 ME1 ME2 ME3 MECP2 MED13 MED13L MED14 MED16 MED30 MED31 MED7 MED8 MEMO1 MERTK MET METRNL METTL15 METTL16 METTL27 METTL2B MFF MFHAS1 MFN1 MFN2 MFSD1 MFSD8 MGAT1 MGAT4A MGAT4C MGST3 MIB1 MICAL1 MICAL2 MICAL3 MICU1 MICU3 MID1 MID2 MIGA1 MITF MKLN1 MKS1 MLLT10 MLN MLXIP MMAA MMD MME MMP24 MOB1A MOB3B MOB4 MOCOS MON2 MORN5 MOV10L1 MPHOSPH9 MPP1 MPP3 MPP7 MRO MRPL19 MRPL23 MRPL3 MRPL37 MRPL58 MRPS35 MSH2 MSH5 MSI2 MSRB2 MSRB3 MTA3 MTDH MTERF4 MTFR1 MTG1 MTHFSD MTM1 MTR MTREX MTRF1 MTRR MTSS1 MTUS1 MVB12A MXI1 MYCBP MYL9 MYO10 MYO1D MYO6 MYO9A MYOZ2 N4BP1 NAALAD2 NACA NADK NAF1 NAV2 NBEAL1 NCAM1 NCK1 NCKAP1 NCOA2 NDC1 NDE1 NDFIP2 NDRG1 NDRG3 NDST1 NDUFA10 NDUFAB1 NDUFB2 NDUFS4 NDUFS7 NEB NEDD1 NEDD4 NEDD4L NEGR1 NEK1 NEK4 NEK6 NEO1 NET1 NF1 NF2 NFAT5 NFATC3 NFIA NFIB NFIC NFX1 NGEF NHS NHSL3 NIPA1 NIPBL NKD2 NLK NLN NME7 NMT2 NNT NOP58 NOTCH1 NOTCH3 NOTCH4 NOX5 NPAS3 NPAT NPEPL1 NPEPPS NPHP3 NPM1 NPR3 NPTN NQO2 NR1D2 NR1I3 NR2C1 NR3C1 NRCAM NRIP1 NRIP3 NSD1 NSD3 NSMCE4A NSUN5 NT5C2 NT5DC4 NTAN1 NTRK3 NUDCD3 NUDT15 NUDT4 NUDT6 NUFIP1 NUFIP2 NUMB NUP58 NUP88 NUP98 OBI1 OCEL1 ODF2 ODF2L OGFOD1 OLA1 OMA1 OPCML OPTN OR2H1 ORC4 ORC5 OSBPL10 OSBPL11 OSBPL2 OSBPL3 OSBPL5 OSBPL8 OSTM1 OVOL2 P4HB PABIR3 PABPN1 PACC1 PACRG PACS1 PACS2 PACSIN2 PAK1 PAK2 PAK4 PALM2AKAP2 PALM3 PAM PANK1 PANX1 PAOX PAPOLA PAPPA2 PAQR3 PAQR5 PARD6G PARL PARN PARP11 PARP14 PARP6 PARVA PARVB PATJ PAX2 PCCA PCDH9 PCGF5 PCM1 PCMT1 PCNX1 PCYOX1 PDCD6IP PDCL PDE1A PDE3B PDE4B PDE4D PDE7A PDE8A PDE9A PDGFD PDHA1 PDHX PDIA4 PDIA5 PDLIM5 PDPK1 PDS5A PDSS2 PDXK PDZD2 PDZRN3 PECR PELI1 PEX1 PEX14 PEX26 PEX7 PFKFB3 PGGHG PGLS PGPEP1 PGRMC2 PHACTR2 PHACTR4 PHB1 PHC3 PHF11 PHF14 PHF20 PHF21A PHKB PHRF1 PHTF1 PI4K2A PICALM PIEZO1 PIGC PIGL PIGN PIGQ PIGV PIK3C2A PIK3C3 PIK3CA PIK3R1 PIK3R3 PIP5K1B PITPNA PITPNC1 PITRM1 PJA2 PJVK PKHD1 PKN2 PKNOX1 PLA1A PLA2G6 PLA2R1 PLAAT1 PLAC8 PLAC8L1 PLCE1 PLD1 PLD5 PLEKHB1 PLEKHB2 PLEKHG1 PLEKHH2 PLPBP PLSCR4 PLVAP PLXDC2 PLXNA2 PLXNC1 PMPCB PMS1 PNKP PNMA8A PNPLA4 PNPO POFUT3 POGLUT1 POGZ POLD3 POLDIP3 POLH POLM POLQ POLR1B POLR2F POLR2I POLR3G PON3 POU2F1 PPA2 PPARA PPEF1 PPFIA2 PPFIBP2 PPID PPIL4 PPM1A PPM1B PPM1F PPP1CB PPP1CC PPP1R13B PPP1R14B PPP1R14D PPP1R15A PPP1R16A PPP1R7 PPP1R9A PPP2CA PPP2R3A PPP2R5C PPP3CA PPP3R1 PPP4R1 PRDX1 PRICKLE2 PRKAA1 PRKAG1 PRKAG2 PRKCA PRKCB PRKCI PRKD1 PRKN PRLR PRMT2 PROCR PROZ PRP4K PRPF40A PRPS2 PRPSAP1 PRPSAP2 PRR14 PRTFDC1 PSEN1 PSMD12 PSMD7 PSME4 PSPC1 PTCD2 PTCD3 PTCH1 PTEN PTER PTGER3 PTGR2 PTP4A1 PTPN3 PTPN4 PTPRA PTPRD PTPRG PTPRK PTPRM PTPRN2 PTPRO PUM1 PUM2 PUM3 PURG PUS10 PWWP2A PXDN PXMP2 PYGL PYM1 R3HDM1 RAB10 RAB17 RAB18 RAB21 RAB23 RAB27A RAB27B RAB2A RAB3GAP1 RAB3IP RAB40B RAB6A RAB8B RABEP1 RABEP2 RABIF RAD50 RAD51C RALGPS1 RALYL RANBP9 RANGRF RAP1GAP RAP1GDS1 RAPGEF2 RAPGEF4 RARS2 RASAL2 RASEF RASGRF2 RBBP9 RBCK1 RBKS RBM20 RBM27 RBM33 RBM47 RBMS1 RBP7 RBPMS RBX1 RC3H2 RCAN2 RCC1L RCOR3 RDH10 RDX REEP1 REEP3 RELCH RELL1 REPS1 REPS2 RERE RERG REV3L REXO2 RFC1 RFC3 RFLNB RFPL2 RGN RGS3 RGS5 RGS7 RHBDD2 RHOA RHPN1 RICTOR RIF1 RIMS2 RIPOR3 RIT1 RMDN1 RNASET2 RNF10 RNF114 RNF125 RNF130 RNF138 RNF14 RNF141 RNF145 RNF149 RNF150 RNF152 RNF157 RNF180 RNF207 RNF44 RNF6 RNPS1 ROBO1 ROCK2 RORA RPA1 RPA2 RPGRIP1L RPL13 RPL18 RPL22L1 RPL27A RPL5 RPL7 RPLP1 RPLP2 RPN2 RPRD2 RPS4Y1 RPS6KA2 RPS7 RRAS2 RREB1 RRM2B RRP12 RSPRY1 RSRC1 RSU1 RTEL1 RTF1 RTN1 RUBCN RUFY1 RUFY2 RUNX1T1 RXRA RYBP SAFB2 SAMD12 SAMSN1 SANBR SARDH SATB1 SBF2 SBNO1 SCAMP2 SCAND1 SCAP SCARB2 SCD SCD5 SCFD1 SCIN SCN10A SCN2A SCYL2 SDC2 SDF4 SDHAF3 SDHB SDHC SDK1 SDK2 SEC14L1 SEC23A SEC24B SEC61B SEC63 SEMA3C SEMA4F SEMA5A SEMA6A SENP3 SEPTIN8 SESN3 SETBP1 SETD2 SETD3 SF3A3 SFMBT1 SFRP1 SFSWAP SGCB SGIP1 SGK2 SGSH SGTA SH2B3 SH3BP4 SH3BP5 SH3D19 SH3GL2 SH3KBP1 SH3PXD2B SH3RF1 SH3YL1 SHCBP1 SHROOM2 SIAH1 SIRT3 SKAP2 SKI SLAIN2 SLC12A7 SLC13A1 SLC13A4 SLC16A2 SLC16A3 SLC1A1 SLC20A2 SLC22A15 SLC22A23 SLC24A3 SLC25A16 SLC25A17 SLC25A21 SLC25A29 SLC25A40 SLC25A45 SLC25A46 SLC28A1 SLC2A13 SLC30A6 SLC30A7 SLC30A9 SLC35A3 SLC35C1 SLC35D2 SLC35E1 SLC35F2 SLC35F3 SLC35F5 SLC37A3 SLC43A2 SLC44A1 SLC44A2 SLC46A3 SLC4A4 SLC5A11 SLC5A12 SLC60A2 SLC66A3 SLC6A13 SLC7A1 SLC7A13 SLC7A2 SLC7A6 SLC8A1 SLC9A8 SLCO4C1 SLFN13 SMAD1 SMAD2 SMAD3 SMAD9 SMARCA4 SMARCAL1 SMARCC1 SMC3 SMC4 SMN1 SMNDC1 SMTNL2 SMURF1 SMURF2 SNAP23 SNCA SNCAIP SNRPB2 SNRPN SNTA1 SNTG1 SNUPN SNURF SNX1 SNX14 SNX24 SNX25 SNX29 SNX3 SOD1 SORBS2 SOX10 SP100 SPACA4 SPAG16 SPAG9 SPATA6 SPATS2 SPCS2 SPG7 SPHK2 SPTBN1 SPTBN2 SPTLC2 SPTY2D1 SQOR SREBF1 SREK1IP1 SRPK1 SRR SRSF3 SRSF7 SS18 SS18L1 SSBP2 SSH1 SSR1 SSX2IP ST14 ST18 ST7 ST7L STAG1 STAMBPL1 STARD10 STARD7 STAT5B STEAP3 STK11 STK24 STK3 STK32A STK32B STK33 STK35 STOM STON1 STRBP STRIP2 STRN3 STT3B STX12 STX16 STX8 STXBP3 SUCLG2 SULF1 SUMO3 SUPT20H SURF1 SURF4 SURF6 SUSD4 SV2A SVIL SYK SYNE2 SYNPO2 SYNPR SYS1 SYT17 TAB3 TAF1B TAF2 TAF3 TAF5 TAFA5 TANC1 TAPT1 TARBP1 TARS3 TAS2R14 TATDN1 TATDN3 TBC1D14 TBC1D15 TBC1D22A TBC1D31 TBC1D4 TBC1D5 TBC1D7 TBC1D9 TBC1D9B TBCB TBK1 TBL2 TCAF1 TCEA1 TCF12 TCF20 TCF25 TCF3 TCF7L1 TCFL5 TCOF1 TCTN3 TDRD3 TDRD7 TEK TENM2 TESC TFB1M TFCP2 TFCP2L1 TFDP2 TFEB TGDS TGFA TGFBR3 TGS1 THADA THEM4 THOC5 THRB THSD4 THSD7A THTPA THUMPD2 TIMELESS TIMM23 TIPIN TIPRL TJP2 TJP3 TLE2 TLK1 TLN1 TM2D1 TM9SF4 TMBIM4 TMED4 TMED7 TMEM11 TMEM129 TMEM170A TMEM171 TMEM178A TMEM181 TMEM192 TMEM204 TMEM213 TMEM216 TMEM68 TMEM74 TMEM80 TMEM87A TMLHE TMPRSS2 TMTC1 TMTC2 TMTC3 TMTC4 TNFRSF10D TNFRSF11B TNFRSF14 TNFSF12-TNFSF13 TNFSF13 TNFSF13B TNIK TNIP2 TNKS2 TNN TNNT3 TNPO3 TNRC6B TOM1 TOX TOX3 TP53INP1 TPD52L2 TPK1 TPM3 TPMT TPPP TPST1 TRAF3 TRAFD1 TRAPPC10 TRIM24 TRIM26 TRIM32 TRIM4 TRIM5 TRIO TRIP11 TRIP4 TRPC1 TRPM7 TRPS1 TRRAP TSEN2 TSHZ1 TSPAN14 TSPAN8 TTC12 TTC23 TTC27 TTC38 TTC39B TTC39C TTC5 TTC7A TTN TTPA TUBD1 TUBGCP2 TUBGCP4 TULP3 TULP4 TUSC3 TXNL1 TXNRD1 TXNRD3 U2AF1 UACA UAP1 UBA6 UBAC2 UBE2B UBE2D3 UBE2E1 UBE2E2 UBE2E3 UBE2G2 UBE2H UBE2J1 UBE2K UBE2R2 UBE3A UBE4B UBQLN2 UBR1 UBTD2 UBXN10 UCHL3 UFSP2 UGCG UGP2 ULK4 UNC13C UNK UPK1B USP16 USP24 USP28 USP3 USP34 USP4 USP40 USP45 USP53 USP7 UTRN VAPB VAV2 VAV3 VCL VEPH1 VEZT VMP1 VPS13A VPS13B VPS13C VPS33B VPS50 VPS52 VPS53 VPS54 VPS8 VRK3 VSNL1 VTA1 VWA5A WASF2 WASHC3 WASHC4 WASL WDR17 WDR20 WDR33 WDR35 WDR37 WDR4 WDR48 WDR5B WDR64 WDSUB1 WEE1 WIPF1 WIPI2 WNK1 WWC1 WWC2 WWC3 WWP2 XIAP XPNPEP3 XPR1 XRCC6 XRN1 YAP1 YARS1 YARS2 YIPF6 YTHDC2 YTHDF1 YTHDF3 YWHAE ZBTB44 ZBTB46 ZBTB7A ZC3H12C ZC3H13 ZC3H6 ZC3H7B ZCCHC3 ZCCHC7 ZDHHC11 ZDHHC16 ZDHHC2 ZDHHC20 ZDHHC21 ZDHHC4 ZDHHC9 ZEB1 ZFAND1 ZMIZ1 ZMPSTE24 ZMYM6 ZNF106 ZNF117 ZNF12 ZNF141 ZNF146 ZNF148 ZNF226 ZNF263 ZNF277 ZNF280C ZNF283 ZNF284 ZNF292 ZNF320 ZNF329 ZNF333 ZNF337 ZNF346 ZNF384 ZNF385A ZNF385B ZNF432 ZNF444 ZNF451 ZNF468 ZNF493 ZNF496 ZNF512 ZNF521 ZNF606 ZNF626 ZNF652 ZNF655 ZNF667 ZNF675 ZNF677 ZNF682 ZNF708 ZNF709 ZNF738 ZNF763 ZNF765 ZNF780B ZNF836 ZNF862 ZNF875 ZSCAN18 ZSCAN29 ZZEF1 ZZZ3
Column: 1759-8753-2-13-S1.XLS-Kidney-Gene_Symbol

Paper: PMC3215961 (part 2 of 2)
